Paper: PMC4058522
Gene lists read by software from the paper's tables and supplementary files (Rummagene). Names were converted to human gene symbols, whatever the organism studied; row order is not kept.

Column: mmc2.xlsx-Sheet1-SUPPLEMENTARY_TABLE_1_Documented_phosphorylation_sites_matching_the_Tel2-p492_motif
Caption: in the search motif. The search yielded 46 putative binding sites in human proteins (**Table S1**)  Table S1. Documented Phosphorylation Sites Matching the Tel2-p492 Motif
Genes (36): MYO10, POLR3GL, GPATCH2L, GPR137B, BIRC6, ASCC2, KIAA0319L, IWS1, CHD1, RAD51AP1, MRE11, TMEM87B, TRIM24, LUZP1, NRCAM, TOP2A, ZNF451, GPR137C, CTR9, SRRT, CSPP1, GPATCH2, TMEM132B, MAP3K4, KIZ, PHF8, BOD1L1, CHD2, TELO2, SMG6, MAP4K1, DIDO1, USP13, NOL8, PSMD4, FAM219A

Column: mmc2.xlsx-Sheet1-Unnamed_1
Caption: in the search motif. The search yielded 46 putative binding sites in human proteins (**Table S1**)  Table S1. Documented Phosphorylation Sites Matching the Tel2-p492 Motif
Genes (31): TMEM132B, GPATCH2L, GPR137C, MAP3K4, GPATCH2, FAM219A, MYO10, TRIM24, NOL8, NRCAM, CHD2, ECD, USP13, BOD1L1, SRRT, HELB, LUZP1, TMEM87B, CHD1, KIZ, PSMD4, ZNF451, MRE11, BIRC6, IWS1, CSPP1, TELO2, CTR9, RAD51AP1, ARFGAP3, PHF8
